Paper: PMC9996862
Source: Rummagene, which extracts columns of genes from supplementary tables. Genes are given as human symbols even where the study used another organism, and not in the table's order.

Column: 40246_2023_467_MOESM1_ESM.xlsx-Table_S10-Unnamed_1
Caption: estimate the accuracy of LoMA, we compared CSs assembled using the ONT data of NA**1**  Additional file 1: Supplementary tables
Genes (17): AHNAK2, ARMCX4, CNTLN, FXN, GOLGA6L2, KLF18, NPIPB11, POTEJ, PRB1, PRB2, TEX13D, TXNDC2, ZNF100, ZNF28, ZNF676, ZNF709, ZNF728

Column: 40246_2023_467_MOESM1_ESM.xlsx-Table_S11-Unnamed_1
Caption: estimate the accuracy of LoMA, we compared CSs assembled using the ONT data of NA**1**  Additional file 1: Supplementary tables
Genes (28): BMP8A, CAMK1D, CATSPERD, CCDC120, CROT, CYTH3, DCLK2, FAIM2, FLT3, GALNT16, KCNH1, NCAPG2, NCKAP5, PELI2, PGCKA1, PHACTR4, PLG, PPIP5K1, PRMT2, RGS19, RGS6, RGSL1, SEC23A, SLC39A11, SLK, SNRNP27, SPATA18, VDR

Column: 40246_2023_467_MOESM1_ESM.xlsx-Table_S11-Unnamed_5
Caption: estimate the accuracy of LoMA, we compared CSs assembled using the ONT data of NA**1**  Additional file 1: Supplementary tables
Genes (31): ACP6, ADGRL4, ATRNL1, C1orf87, CACNA2D3, CAMK1D, CAPN12, CCDC192, CNTNAP2, CROT, ELOVL5, EML1, IL1RAPL2, INSR, KLHDC1, LMTK1, NCAPG2, PGS1, PIK3CD, PLG, PPIP5K1, PRDM16, PRMT2, RAB31, SEC23A, SERPINE3, SLC39A11, SLC45A4, SPATA18, TNRC6B, TRAPPC8
